Paper: PMC11466456
Gene lists read by software from the paper's tables and supplementary files (Rummagene). Names were converted to human gene symbols, whatever the organism studied; row order is not kept.

Column: elife-96831-supp1.xlsx-List_of_Hum_ortho_DOWN-Hum_orth_Or_paral
Genes (58): ACTA1 ADAMTS16 AMDHD1 ANKRD1 ANXA6 ASNS ATP8B3 BDP1 CA2 CBS CH25H CYP27A1 CYP2J2 DAPK2 DDIT4 DLK2 DNM2 EGR2 GSTK1 GUCA1A H2BC1 HBA2 HS6ST3 HSPA1A IDO1 IMMP1L KCNAB1 KCNJ10 KCNQ1 MAT1A MB MCHR2 MYH1 MYO18A NFE2L2 NUDT7 PAPLN PHLDA1 PMEL POLR3GL PRSS1 PUSL1 PVALB RLBP1 RNF207 RPS27L SLC7A1 SLC7A10 SOCS2 SULT1C2 TGM2 THNSL2 TMC2 TMEM182 TNNT3 TSPAN9 UTP18 WFIKKN2

Column: elife-96831-supp1.xlsx-UP_ortho_hum_FC_1_5_541-Hum_ortho
Genes (463): ACE ACKR3 ACOD1 ACSS2 ADAMTS3 ADGRD2 AK7 AK8 AK9 AKAP14 ALDOC ALPI ANKEF1 ANKRD53 ANKRD66 ANOS1 APOC1 ARL4A ARMC3 ARMH1 AXDND1 B3GNT7 BATF2 BBOF1 BCL3 BCL6 BNIPL BTBD16 C2CD4C C4B C6 C7 CA10 CABCOCO1 CAPS2 CAPSL CATIP CBLC CBX7 CCBE1 CCDC110 CCDC13 CCDC146 CCDC157 CCDC166 CCDC169 CCDC170 CCDC175 CCDC178 CCDC180 CCDC181 CCDC24 CCDC40 CCDC78 CCDC83 CCDC87 CCDC89 CCL19 CD22 CD226 CD4 CD74 CD99 CDCP1 CDH23 CDK18 CDKL1 CELSR1 CELSR2 CES2 CFAP100 CFAP107 CFAP126 CFAP144 CFAP157 CFAP161 CFAP20 CFAP206 CFAP210 CFAP221 CFAP251 CFAP276 CFAP299 CFAP300 CFAP43 CFAP45 CFAP52 CFAP53 CFAP57 CFAP58 CFAP65 CFAP73 CFAP74 CFAP77 CFAP91 CFAP99 CFTR CHIA CHRNG CLDN11 CLDN7 CLSTN2 CLU CLXN CMKLR1 CMKLR2 CNGA3 CNKSR1 COL4A1 COMP CPA2 CPA4 CRB1 CRB2 CREM CRHBP CROCC2 CRP CRTC1 CSF1R CSPP1 CTSL CYP1A1 CYP1B1 CYP27A1 DAO DAW1 DCBLD1 DCDC2 DDC DHRS12 DIO3 DLEC1 DNAAF1 DNAAF11 DNAAF19 DNAAF2 DNAAF4 DNAAF6 DNAH10 DNAH11 DNAH12 DNAH2 DNAH5 DNAH6 DNAH7 DNAH9 DNAI2 DNAI3 DNAI4 DNAI7 DNAJB13 DNHD1 DRC10 DRC11 DRC12 DRC2 DRC3 DRC5 DRC7 DRC9 DRD4 DSG2 DTHD1 DYDC2 DYNLT1 DZANK1 DZIP1L E2F5 EFCAB6 EFEMP1 EFHB EFHC1 EFHC2 ENDOD1 ENKD1 ENKUR ENO4 ENTPD3 ERICH3 ESPN EXOC3 FAM228A FAM47E FBLN1 FBXO36 FBXW10 FEV FGF10 FHAD1 FHDC1 FLVCR1 FN1 FOS FOXA2 FOXB1 FOXJ1 FOXN2 FZD3 GAL GAREM2 GATD3 GBE1 GBP2 GFAP GIMAP8 GJC2 GLIS1 GLIS2 GNA15 GOLGB1 GOT1L1 GPR82 GSG1 HIVEP3 HLA-DOA HOATZ HTRA1 HTRA3 HYAL4 HYDIN ICAM3 IFITM1 IFNG IGF2 IGSF9 IL11 IL1R1 IL1R2 IL4R IL6ST INHBB IQCH IQCK IQUB IRF8 ISM1 ITGB4 JHY KCNJ1 KCNK13 KIAA1217 KIF19 KIF6 KIF9 LAMA1 LCN15 LDLRAD2 LEAP2 LECT2 LEP LGALS9 LGI2 LHX3 LIFR LMLN LRGUK LRP2BP LRRC18 LRRC23 LRRC51 LRRC56 LRRC69 LRRC74A LRRC8D LRRC9 LRRIQ1 MAPK15 MASP1 MATN3 MC1R MCL1 MDH1 MDK MEIG1 MINDY4 MMP9 MNS1 MNX1 MOGAT3 MORN2 MORN3 MS4A14 MS4A15 MSI1 MSX1 MTHFD1 MVP MYCBPAP MYO5C NCAM1 NCEH1 NEK10 NEK8 NKX2-2 NKX6-1 NKX6-2 NME5 NME9 NOTUM NPPC NPR3 NPTX1 NTN1 NUAK2 ODAD1 ODAD2 ODAD3 ODAD4 OLFM3 OPN4 OR2T2 OSGEP OSGEPL1 P2RY12 PACRG PAPPA PARP4 PAX6 PBX3 PCDH15 PDCD1LG2 PGLYRP2 PGR PHKG1 PIH1D2 PKD1 PLB1 PLCG2 PLCXD3 PLSCR2 PLXDC1 PLXDC2 PMFBP1 PNOC POU3F2 PPEF2 PRF1 PRKCH PROCA1 PRR18 PRR7 PTDSS1 PTH PTPRZ1 PXDC1 PYY QRFP R3HDML RAB11FIP4 RAB36 RARRES2 RBP4 RBP7 RFX4 RHCG RIBC1 RNF32 ROPN1 RSPH14 RSPH3 RSPH9 RTBDN S100B SALL1 SALL2 SALL3 SALL4 SAXO2 SBNO2 SCD SCG2 SDCBP2 SEMA4F SEPTIN8 SFT2D2 SHROOM2 SLC13A2 SLC13A4 SLC18A2 SLC27A1 SLC38A3 SLC39A8 SLC5A3 SMPD3 SOCS3 SOX2 SOX21 SP8 SPA17 SPAG17 SPAG6 SPAG8 SPATA17 SPATA18 SPATA4 SPATA6 SPATS1 SPEF1 SPEF2 SSX2IP STAB2 STAT3 STEAP4 STPG1 TACR3 TAP2 TBATA TECTA TEKT1 TEKT2 TEKT4 TEKTL1 TENT5D TEX47 TFPI2 TGM1 THBS4 TIMP4 TLR9 TMEM232 TNFAIP2 TNFAIP6 TNFRSF11A TNFRSF21 TNFSF15 TPH2 TRAF3IP2 TRIM16 TTC12 TTC16 TTC29 TTC34 TTLL6 TTLL9 TUBB4B TUFT1 TXN UBXN11 UCN3 UGT2A2 UNC13B USH1G UTS2B VIM VSX2 VWA7 WDR93 WFIKKN2 WNT4 WNT7A XAF1 XRRA1 ZBBX ZC2HC1C ZC3HAV1 ZDHHC11 ZFP36L1 ZIC2 ZMYND10 ZMYND12 ZP3 ZSWIM2

Column: elife-96831-supp2.xlsx-UP_FC_0_75-Human_ortho
Genes (49): ADAMTS8 AK8 ANXA2 C4B C6 C7 CCDC170 CCDC38 CD99 CDKN1A CFAP299 CFAP91 CFAP99 CFTR DAW1 DHRS3 DKK3 DNAAF19 DNAAF6 DNAH1 DNAI1 DNAI4 DRC1 DRC9 ECT2L EFHC1 ENKUR FAM228A FOXJ1 GOT1L1 IL4R IQUB LDLRAD2 MORN3 NUP153 ODAD1 PKD1 RNF224 RSPH1 RSPH3 SOCS3 SPATA6L STAT3 TBATA TEKT4 TEX47 UTS2B VILL WDR93

Column: elife-96831-supp3.xlsx-Direct_Foxj1_targets_in_Trunk-AK7
Genes (75): AK9 ANKEF1 BTBD16 CAPS2 CAPSL CATIP CCDC13 CCDC146 CCDC170 CCDC181 CCDC83 CCDC89 CFAP107 CFAP126 CFAP20 CFAP299 CFAP300 CLXN CSPP1 CYP27A1 DNAAF19 DNAH11 DNAH2 DNAH5 DNAH6 DNAH7 DNAJB13 DRC11 DYDC2 DZANK1 DZIP1L EFCAB6 EFHC1 EFHC2 ENKUR FHAD1 GATD3 HYDIN IQUB KCNJ1 KIF19 KIF6 LRGUK LRRC9 LRRIQ1 MORN2 MYCBPAP NME5 NME9 NOTUM OPN4 PIH1D2 PYY RAB36 RSPH3 SAXO2 SOCS3 SPAG17 SPAG6 SSX2IP STPG1 TBATA TECTA TEKT1 TEKT4 TEKTL1 TEX47 TMEM232 TTC12 TTC29 TTLL9 UBXN11 ZBBX ZC2HC1C ZMYND10

Column: elife-96831-supp3.xlsx-Indirect_Foxj1_targets-AK8
Genes (28): ARMH1 CCDC40 CCDC87 CFAP144 CFAP161 CFAP206 CFAP276 CFAP74 CFAP77 DAW1 DLEC1 DRC2 DRC9 DYNLT1 E2F5 EFHB ENKD1 ENO4 FAM47E GOT1L1 IQCH LRRC23 MORN3 PACRG RIBC1 RNF32 TTLL6 ZMYND12
